Paper: PMC12879378
Gene lists read by software from the paper's tables and supplementary files (Rummagene). Names were converted to human gene symbols, whatever the organism studied; row order is not kept.

Column: 40164_2026_751_MOESM3_ESM.xlsx-Sheet1-Gene
Genes (48): ACTR5 ANKRD26 ASXL1 ATM ATRX BCOR CBL CCND2 CEBPA CROCC DDX11 DDX18 DNMT3A DOT1L EP300 ETNK1 FBXW7 GATA2 GNAS IDH2 IKZF1 KDM6A KMT2A KMT2C KMT2E KRAS MET MN1 MUC16 MYH11 NF1 NFKB2 NOTCH2 NPM1 NRAS PBRM1 PHF6 PTPN11 PTPRT RELN RUNX2 SAMD9 TET1 TET2 TP53 TTN U2AF1 WT1

Column: 40164_2026_751_MOESM6_ESM.xlsx-MP_matrix_11-MP1
Genes (41): ACTG1 ANGPT1 AREG ATP5MC2 BTF3 CD34 CD99 CDK6 EBPL EEF1A1 EEF1B2 EEF1G EEF2 EGFL7 EIF3E FAU GAPDH GYPC HINT1 HNRNPA1 HOPX IGLL1 IMPDH2 ITM2A LDHB LRRC75A MIF MPO NACA NAP1L1 NME2 NPM1 NUCB2 PRSS57 RACK1 SERPINB1 SLC25A6 SMIM24 SOX4 SPINK2 TPT1

Column: 40164_2026_751_MOESM6_ESM.xlsx-MP_matrix_11-MP2
Genes (48): ALOX5AP BCL2A1 C5AR1 CD14 CD36 COTL1 CST3 CTSD CTSS CXCL8 CYBB DUSP1 DUSP6 FCER1G FCN1 FGL2 FOS FPR1 FTH1 FTL FYB1 IFI30 IFITM2 LST1 LYZ MAFB MNDA NAMPT NCF1 NCF2 NFKBIA PLBD1 PSAP RGS2 S100A10 S100A11 S100A12 S100A4 S100A6 S100A8 S100A9 SAT1 SERPINA1 SOD2 TNFRSF1B TYROBP VCAN ZFP36L1

Column: 40164_2026_751_MOESM6_ESM.xlsx-MP_matrix_11-MP3
Genes (43): AKAP9 ANKRD11 ANKRD28 ANKRD36C ARGLU1 ARID1B ATP8B4 BAZ2B CCNL1 DDX17 FUS HNRNPH1 HNRNPU JMJD1C KDM5B KMT2C LUC7L3 MACF1 MDM4 MED13L N4BP2L2 NFKBIZ NKTR NPIPB5 OGT PCM1 PHIP PNISR PNN POLR2J3 PRP4K RBM25 RBM39 RSRP1 SF1 SFPQ SLC38A2 SMG1 SREK1 TLE4 TUT4 ZEB2 ZNF292

Column: 40164_2026_751_MOESM6_ESM.xlsx-MP_matrix_11-MP4
Genes (46): ANKRD28 ATF3 BCL2A1 BIRC3 BTG2 CD69 CD83 CITED2 CXCL2 CXCL3 CXCL8 DUSP1 EGR1 FOS FOSB FTH1 GADD45B GATA2 ID2 IER2 IL1B IL33R JUN JUNB JUND KLF2 KLF6 MAFF MCL1 NAMPT NFKB1 NFKBIA NFKBIZ NR4A1 NR4A2 PLEK PPP1R15A REL RGS1 RGS2 SAT1 SOD2 SRGN TNFAIP3 TNFAIP8 ZFP36

Column: 40164_2026_751_MOESM6_ESM.xlsx-MP_matrix_11-MP5
Genes (48): APOC2 CD36 CD63 CD82 CD84 CITED2 CNRIP1 CSF2RB CTNNBL1 CYP7B1 DLC1 FADS1 FAM117A FCER1A GATA1 GATA2 GDF11 GLUL GP1BB H1-2 HACD1 HBD HMGB1 HPGDS IKZF2 ITGA2B LAT LXN MARCKSL1 MPP1 PDLIM5 PDZD8 PLEK PSTPIP2 RNF130 S100A6 SLC40A1 SMYD3 SOD2 SOX4 STAM STXBP5 TESPA1 TLN1 TP53INP1 TPSB2 TSC22D1 ZBTB16

Column: 40164_2026_751_MOESM6_ESM.xlsx-MP_matrix_11-MP6
Genes (47): AREG BCL11A BTG1 CD34 CD44 CD52 CREM CTR9 CXCR4 CXXC5 DDAH2 DDIT4 EZR GLIPR1 GOLIM4 GYPC H1-2 H3-3A HOPX ID2 INSIG1 ISG15 ITM2A JCHAIN LMNA LRRFIP1 MALT1 MEF2C NRIP1 PIK3R1 PRSS2 RANBP2 RNF125 RUNX3 SELL SEPTIN6 SOX4 SPINK2 SPTBN1 SSBP2 TFPI TPM4 TPT1 TRIM24 TSC22D1 VIM ZFP36L2

Column: 40164_2026_751_MOESM6_ESM.xlsx-MP_matrix_11-MP7
Genes (48): ANKRD13D AP5B1 APLP2 ATP5F1E AZU1 CALR CAT CFD CITED2 CITED4 CLEC11A CST7 CSTA CTSG DEFB1 ELANE ERLIN1 GPI H1-10 HCST HGF HOMER3 LTC4S LYST LYZ MGST1 MPO MS4A3 MYB NCOA4 NDUFB9 NKG7 NUCB2 P4HB PLAC8 PRSS57 PRTN3 RAB32 RFLNB RNASE2 RNASE3 SERPINB1 SERPINB10 SLC75A1 SPN SRGN TENT5A VAMP8

Column: 40164_2026_751_MOESM6_ESM.xlsx-MP_matrix_11-MP8
Genes (49): ATP5MC1 C1QBP CALR CHCHD2 DNMT1 DNPH1 DUT EEF1B2 ENO1 FABP5 GAPDH GSTP1 H2AZ1 HELLS HINT1 HMGN2 IGLL1 LDHB MCM3 MCM4 MCM7 MIF NHP2 NME1 NME2 NME4 NPM1 PA2G4 PCLAF PCNA PDCD5 PFN1 PKM PPIA PTMA RAN RANBP1 S100A4 SLC25A5 SNRPD1 SNRPE SNRPF SRM STMN1 TPI1 TUBA1B TXN TYMS YBX1

Column: 40164_2026_751_MOESM6_ESM.xlsx-MP_matrix_11-MP9
Genes (50): ACTB AFF3 AHR AREG ARL4C B2M CD1C CD52 CD74 CD86 CLEC10A CPVL CRIP1 CST3 DBI ENHO EZR FCER1A FCER1G FCGR2B FGL2 FTH1 GPAT3 GPR183 HLA-DMA HLA-DMB HLA-DPA1 HLA-DPB1 HLA-DQA1 HLA-DQB1 HLA-DRA HLA-DRB1 HLA-DRB5 IFI30 IGSF6 IL1B ITGAX JAML LGALS2 LMNA LSP1 MRC1 MS4A6A PKIB SAMHD1 SH3BGRL3 TMSB4X TXNIP TYROBP VIM

Column: 40164_2026_751_MOESM6_ESM.xlsx-MP_matrix_11-MP10
Genes (49): ADGRE5 AHNAK ANXA1 ANXA2 ATP2B1 CALM1 CAMK1D CAST CD52 CD9 CD99 CRIP1 CRIP2 CYP51A1 DBI DSTN EMP1 EMP3 EZR HMGN3 KLF2 KLF6 LGALS1 LMNA LRRFIP1 MAMDC2 MYADM MYL6 PLEC PLP2 PTMS RAB13 RGCC S100A10 S100A11 S100A4 S100A6 SEPTIN11 SH3BGRL3 SQLE TAGLN2 TPPP3 TSC22D3 TSPAN2 TUBA1A TUBB6 TXN UCP2 VIM

Column: 40164_2026_751_MOESM6_ESM.xlsx-MP_matrix_11-MP11
Genes (50): ASPM ATAD2 BIRC5 BRCA1 BRCA2 C21orf58 CCNA2 CDCA5 CENPF CENPM CENPU CKS1B CLSPN DEK DHFR DNMT1 DUT GTSE1 H1-2 H1-5 H2AC12 H2AC14 H2AZ1 H3C2 H4C3 HELLS HMGB1 HMGB2 HMGN2 KIF11 MCM10 MCM4 MKI67 MPO MYBL2 NASP NUSAP1 PCLAF PCNA PRC1 RRM1 RRM2 STMN1 TK1 TOP2A TPX2 TUBA1B TUBB TYMS UBE2C
